Paper: PMC10980843
Source: Rummagene, which extracts columns of genes from supplementary tables. Genes are given as human symbols even where the study used another organism, and not in the table's order.

Column: HBM-45-e26670-s001.docx-4-Positive_gene
Genes (51): NICN1, SPRY2, HS6ST3, BAD, ANKS1B, AREL1, SHISA9, TAOK3, RABEPK, MEF2C, ARB2A, OLFM4, HTT, CELF4, MR1, CABP1, CKB, RBFOX1, RANGAP1, CACNA1E, FNIP2, CAMKK2, BSN, YLPM1, ZMAT2, CSMD1, MARK3, ACVR1B, DLST, PCLO, EXT1, METTL9, TCF4, CDH9, GRIK5, VPS41, PCDHA1, RPS6KL1, ZNF638, PCDHA5, TENM2, ANKK1, DENND1A, SORCS3, CDH22, SPPL3, CACNA2D1, SCAI, SGIP1, ZNF184, GRM5

Column: HBM-45-e26670-s001.docx-4-Negative_gene
Genes (18): DYNLT5, IGSF6, BTN3A2, BCHE, ZSCAN9, MANEA, RFTN2, MYRF, ZNF165, TMEM258, FANCL, RBMS3, HLA-DQB1, FHIT, ASTN2, LST1, CHD6, NRG1

Column: HBM-45-e26670-s001.docx-7-Degree_1
Genes (20): MAPK1, CAMK2B, GRIA2, GRIA3, RHOA, CALM1, GNB1, AR, DLG4, PPP2R1A, PPP3CA, UBE2I, MAPK14, GRM5, PPP1CB, PPP3CB, NCOR1, CAMK2A, PRKCB, SMAD3

Column: HBM-45-e26670-s001.docx-7-MCC_1
Genes (20): GRIN2B, CAMK2A, PPP1CB, MRPL52, DLG4, CAMK2B, MRPL42, PPP3R1, PPP1R9B, MRPL45, GRIA3, PPP3CA, GRIA2, AKAP5, MRPS30, PPP3CB, GRIN1, PPP2R1A, MRPL28, MRPL4

Column: HBM-45-e26670-s001.docx-8-Degree_1
Genes (15): PPP1CB, GNB1, NOP2, GRM5, HOMER1, PLCB1, NSA2, ITPR1, RPL7, PPP1CA, RPL22, RHOA, GRIN2B, RPL9, CAMK2A

Column: HBM-45-e26670-s001.docx-8-MCC_1
Genes (15): RPL22, ETF1, NOP2, SHANK3, RPF2, NSA2, RPL7, CAMK2A, GRM5, PPP1CA, GRIN2B, RPL9, PPP1CB, ABCE1, RPL28
